Gene lists read by software from the paper's tables and supplementary files (Rummagene). Names were converted to human gene symbols, whatever the organism studied; row order is not kept.

Genes (29): ANKRD11, ASIP, BNC2, DCT, DEF8, DPEP1, EFR3B, FANCA, GATA3, GRM5, H2BC18, HERC2, HS6ST3, IRF4, KITLG, MC1R, MYH7B, OCA2, PIGU, PRKG1, RALY, SLC24A4, SLC24A5, SLC45A2, SPNS2, TPCN2, TUBB3, TYR, TYRP1
Column: 439_2017_Article_1808.nxml--Gene
Caption: with human pigmentation variation, skin colour in particular, in the previous studies (see Table **1**)  DNA variant information for 77 SNPs previously associated with human pigmentation variation including their location, citations, as well as skin colour association and prediction ranking details obtained from the present studyHIST2H2BFEFR3BSLC45A2Intergenic between ATP5F1P6 and LOC100129554IRF4LOC105374875C8orf37-AS1BNC2TYRP1GATA3PRKG1GRM5Intergenic between OR10G7 and OR10D5PTPCN2TYRKITLGDCTHS6ST3LOC105370627 (upstream of SLC24A4)SLC24A4HERC2LOC101927079OCA2SLC24A5AFG3L1PANKRD11DEF8DPEP1FANCAMC1RTUBB3SPNS2ASIPMYH7BPIGURALY

Paper: PMC5487854
